Gene lists read by software from the paper's tables and supplementary files (Rummagene). Names were converted to human gene symbols, whatever the organism studied; row order is not kept.

Genes (8): IL6, IL4, IL22, IL17F, IL5, IL10, IL2, IL17A
Column: fcvm-09-971414.nxml--Cytokines
Caption: HC groups, and ACS patients showed significantly higher levels of the 14 inflammatory cytokines (**Table 3**)  The plasma levels of inflammatory cytokines in 88 patients(pg/mL)IL-1βIL-2IL-4IL-5IL-6IL-8IL-10IL-12p70IL-17AIL-17FIL-22TNF-αTNF-βIFN-γ

Paper: PMC9478490
